Paper: PMC5847529
Gene lists read by software from the paper's tables and supplementary files (Rummagene). Names were converted to human gene symbols, whatever the organism studied; row order is not kept.

Column: 41467_2018_3411_MOESM10_ESM.xlsx-SD7-Supplementary_Data_7_Disease-specific_survival_analysis_of_97_target_genes_in_Metabric_data
Caption: on outcome, we performed survival analyses on ER+ and ER− subpopulations separately. Of the 9**7**  Supplementary Data 7
Genes (91): ANO8 BHLHE40 BMI1 C11orf68 CAV3 CCDC85B CCND1 CDCA7 CDKN2A CDKN2B CENPE CFL1 COMMD3 COX11 CTSW DDA1 DFFA DLX2 DRAP1 DYNC1I2 EFEMP2 ESR1 FADD FGFR2 FIBP FOSL1 GDF15 GTPBP3 HIPK1 HNF4G IGF2 IGFBP5 IGHMBP2 IRX3 IRX5 ISYNA1 KAT5 KCNN4 KLF4 KRTAP5-5 KRTAP5-6 LMCD1 LRRC25 LSM4 LSP1 LTO1 MAP3K1 MLLT10 MRGPRF MRPL21 MRPL23 MRPL34 MTAP MUS81 MYC MYEOV NGLY1 NR2F6 OCEL1 OLFML3 OVOL1 OXSM PAX9 PDS5B PEX14 PEX2 PGD PGPEP1 PPA2 RAD18 RANBP9 RNASEH2C RPL37A SART1 SETD5 SKIDA1 SLC4A7 SNX32 SSBP4 SSUH2 STXBP4 TBX3 TET2 TNNT3 TOM1L1 TPCN2 TSGA10IP UPF1 USE1 ZFP36L1 ZMIZ1

Column: 41467_2018_3411_MOESM9_ESM.xlsx-SD6-Unnamed_3
Caption: evidence that the association may differ in magnitude between ER+ and ER− cancers for some2**6**  Supplementary Data 6
Genes (67): ANO8 BHLHE40 BMI1 C11orf68 CAV3 CCDC85B CCND1 CDCA7 CFL1 COMMD3 COX11 CTSW DDA1 DLX2 DRAP1 EFEMP2 ESR1 FADD FGFR2 FIBP FOSL1 GDF15 GTPBP3 HNF4G IGF2 IGFBP5 IRX3 IRX5 ISYNA1 KAT5 KCNN4 KLF4 LMCD1 LRRC25 LSM4 LSP1 MAP3K1 MLLT10 MRPL23 MRPL34 MUS81 MYC NR2F6 OCEL1 OVOL1 PAX9 PEX2 PGPEP1 RAD18 RANBP9 RNASEH2C RPL37A SART1 SETD5 SKIDA1 SNX32 SSBP4 SSUH2 STXBP4 TBX3 TNNT3 TOM1L1 TSGA10IP UPF1 USE1 ZFP36L1 ZMIZ1
